Paper: PMC9483180
Source: Rummagene, which extracts columns of genes from supplementary tables. Genes are given as human symbols even where the study used another organism, and not in the table's order.

Column: DataSheet_1.docx-0-Antibody_NAME
Caption: (32) (http://www.linkedomics.org/login.php) and HCCDB database (33) (http://lifeome.net/database/hccdb/home.html). The more detailed information is shown in **Table S2**  Click here for additional data file
Genes (5): CYP4F3 OIT3 ALOX15 GPX4 GAPDH

Column: DataSheet_1.docx-1-GSE45050
Genes (19): OIT3 IDO2 GLS2 ABCA10 NTF3 SLCO4C1 UROC1 STAB2 CNTN3 HHIP NRG1 CDH19 CLEC4G CXCL14 BMPER CLEC1B BMP10 CLEC4M ECM1

Column: DataSheet_1.docx-1-GSE121248
Genes (20): CXCL14 ECM1 FCN2 PLVAP ANGPTL6 OIT3 ANKRD55 CDHR2 HHIP STAB2 CLEC4M CLEC1B CYP26A1 CCBE1 CLEC4G IGFALS ADAMTS13 VIPR1 KCNN2 ZGPAT

Column: DataSheet_1.docx-1-GSE45267-elder_patients
Genes (20): CXCL14 RACGAP1 ECT2 PLAC8 ECM1 FCN2 CLEC1B CRHBP FCN3 HHIP OIT3 PAMR1 CLEC4G MARCO STAB2 CCNB1 RSPO3 CFP CLEC4M PRC1

Column: DataSheet_1.docx-1-GSE45267-young_patients
Genes (17): NAT2 NEK2 FLVCR1 CNDP1 LPA FCN2 FANCI GMNN OIT3 GLYAT TTK ASPM CLEC1B TTC36 CLEC4G STEAP4 CYP2B6

Column: DataSheet_1.docx-1-GSE33006
Genes (16): CLEC4M COX7B2 CRHBP SDS CFHR3 MME C9 LCAT LIN28B P3H2 DCN PCDH9 MAGEA12 OIT3 MAGEA6 CES4A

Column: DataSheet_1.docx-3-Name_2
Genes (17): ATP5PF F9 MSH5 F7 C6orf47 F11 CLIC1 F5 RLN2 F10 BAG6 F8 GPANK1 HMX1 WHR1 F12 PRB3
